Paper: PMC10873341
Source: Rummagene, which extracts columns of genes from supplementary tables. Genes are given as human symbols even where the study used another organism, and not in the table's order.

Column: 41467_2024_45737_MOESM8_ESM.xlsx-Supplementary_Data_5-Unnamed_1; 41467_2024_45737_MOESM16_ESM.xlsx-2i-Fig_2g
Genes (1724): AAK1 AARS1 AASDH ABCA7 ABCB10 ABCF3 ABHD16A ABHD17A ABI1 ABR ABRAXAS2 ACAD8 ACAD9 ACAP2 ACBD3 ACD ACLY ACSL3 ACSS2 ACTR1B ADAM10 ADAM17 ADAMTS2 ADAP1 ADAR ADGRG3 ADGRG5 ADIPOR1 ADRM1 AFF1 AFF4 AGO2 AGO3 AGPAT2 AHCTF1 AHDC1 AIF1 AK2 AKAP1 AKAP10 AKT2 ALAD ALDH6A1 ALKBH7 AMPD2 AMZ2 ANAPC11 ANAPC15 ANAPC7 ANKFY1 ANKLE2 ANKRD10 ANKRD11 ANKRD13A ANKRD13D ANKRD18B ANKRD27 ANKRD39 ANKZF1 ANLN ANO6 ANP32A ANP32B ANP32E ANPEP ANXA7 AP1M1 AP2S1 AP4M1 AP5B1 AP5S1 APEH APMAP APOC2 APRT ARF4 ARF6 ARFGAP2 ARFGEF2 ARFIP2 ARHGAP19 ARHGAP26 ARHGAP33 ARHGAP4 ARHGDIA ARHGEF3 ARID1B ARID2 ARID3B ARIH1 ARIH2 ARL2BP ARL6IP1 ARMC10 ARMC5 ARMC7 ARMH1 ARMH3 ARRDC1 ARRDC2 ARSA ASH1L ASH2L ASXL1 ASXL2 ATF5 ATF7IP2 ATG101 ATG13 ATG16L2 ATG7 ATL2 ATL3 ATP10D ATP13A2 ATP13A3 ATP2A2 ATP2B1 ATP2C1 ATP5MC1 ATP6V0A1 ATP8B4 ATP9B ATXN1 AURKAIP1 AURKB AUTS2 AVL9 AZU1 B2M B3GALNT2 B3GALT4 B3GAT3 B4GALT1 B4GALT3 B4GALT5 BACH1 BAD BAG6 BAHCC1 BANF1 BANP BARD1 BAX BAZ1B BBC3 BCKDK BCL11A BCL2A1 BCL7C BCLAF1 BCR BDH1 BECN1 BHLHE40 BICD2 BLM BLOC1S4 BLOC1S6 BORCS6 BPI BPTF BRCA1 BRD10 BRF2 BRWD1 BSDC1 BSG BTG2 BTN2A1 BUB1 BUB1B BUB3 C11orf24 C12orf57 C16orf86 C16orf95 C19orf25 C19orf38 C19orf53 C1GALT1 C1orf35 C5AR1 C6orf47 C6orf89 C8orf82 CACUL1 CALM3 CALR CAMK1 CAMLG CAPN11 CAPN7 CAPRIN1 CAPZA1 CARD8 CARD9 CARNMT1 CARS1 CARS2 CASC3 CASP9 CATSPER1 CBFB CBX2 CBX3 CBX4 CBX5 CCAR1 CCDC18 CCDC51 CCDC57 CCDC92 CCHCR1 CCNB1 CCNE1 CCNF CCNK CCNL1 CCP110 CD1C CD320 CD38 CD4 CD46 CD83 CDC20 CDC25A CDC25B CDC27 CDC42BPB CDC6 CDCA3 CDCA4 CDCA5 CDCA8 CDK10 CDK11A CDK12 CDK13 CDK16 CDK2AP2 CDK4 CDKN1B CDKN2AIP CDT1 CEBPA CEBPE CEBPG CELF2 CENPA CENPH CENPM CENPU CENPX CEP128 CEP135 CEP152 CEP19 CEP250 CEP57 CERS2 CERS5 CFAP20 CFAP410 CFD CFLAR CGAS CHAF1A CHAMP1 CHCHD2 CHCHD7 CHD3 CHD4 CHD8 CHD9 CHFR CHID1 CHLSN CHRAC1 CHRNB1 CHSY1 CIMAP1B CIRBP CISD3 CITED4 CKAP2 CKAP2L CKS1B CKS2 CLCN3 CLIC3 CLIP2 CLK1 CLK3 CLK4 CLN6 CLPX CLSPN CLSTN3 CLTB CMIP CNEP1R1 CNIH4 CNOT9 COA3 COA5 COA6 COCH COG3 COG4 COL23A1 COMTD1 COPS3 COPS4 COPS7A COQ10B COQ4 COQ6 COQ8B COX14 COX17 COX7A2L COX8A CPAP CPD CPQ CREBBP CRELD2 CRIP2 CRK CRTC2 CRTC3 CSE1L CSNK1D CSNK2A1 CTBP2 CTDP1 CTDSPL2 CTNNAL1 CTNNBIP1 CTNS CTPS1 CTR9 CTU1 CUL3 CUL4A CWC25 CXCR4 CYB561D2 CYCS CYLD CYP2E1 CYP2R1 CYSLTR2 CYSTM1 CYTH2 DAGLB DAZAP1 DBN1 DBP DCAF11 DCAKD DCP1A DCP1B DCPS DCTN4 DCTPP1 DCXR DDA1 DDIT3 DDOST DDX17 DDX19A DDX23 DDX27 DDX39A DDX39B DDX3X DDX46 DDX55 DDX56 DDX6 DEF8 DENND3 DENND4A DENND4B DENND5A DENND6A DENND6B DERL3 DGKZ DHRS11 DHRS3 DHX9 DIP2A DIP2B DIPK2A DLG4 DLGAP5 DLX4 DMTF1 DMXL2 DNAAF3 DNAJA3 DNAJB1 DNAJB12 DNAJB6 DNAJC14 DNAJC21 DNAJC4 DNAJC5 DNAJC7 DNAJC9 DNASE1L1 DNM2 DNMT1 DNMT3B DOCK11 DOCK2 DOK3 DOP1B DOT1L DPEP2 DPF2 DPM2 DSN1 DTL DTYMK DUSP10 DUSP12 DUSP18 DUSP5 DYNC1H1 DYNC2I1 DYNC2I2 DYRK1A DYRK1B DYRK2 E2F1 EBPL ECI1 EDF1 EEA1 EED EEF1AKMT1 EEF2K EFEMP2 EGFL7 EHD2 EHMT1 EIF2B3 EIF3B EIF4A3 EIF4EBP1 EIF5B EIPR1 ELAVL1 ELF2 ELK4 ELOC ELOF1 ELOVL5 ELP5 EMC3 EMC9 EMID1 EMILIN1 ENDOG ENO1 ENTPD6 EP400 EPS15L1 ERC1 ERCC1 ERCC4 ERN1 ERP29 ESCO2 ESYT1 ESYT2 ETF1 ETFB ETV6 EVI5 EXD3 EXOC6 EXOSC2 EXOSC6 EZH1 EZH2 FADD FADS3 FAM161A FAM193A FAM193B FAM234A FAM3A FAM50B FAM78A FANCA FANCG FANCI FAR1 FAR2 FASN FBP1 FBRS FBRSL1 FBXL20 FBXO34 FBXO45 FBXW11 FCHSD2 FDFT1 FDX1 FDXR FEN1 FGR FHIP1B FKBP2 FLYWCH2 FN3KRP FNBP4 FNDC3B FNTB FOSB FOSL2 FOXK1 FOXK2 FPGS FRAT1 FRAT2 FRMD8 FRYL FUS FUZ FXYD2 G3BP1 G3BP2 GADD45A GADD45GIP1 GALNT2 GAMT GANAB GAPDH GART GCAT GCN1 GET1 GFER GFPT1 GGCT GINS2 GINS4 GLE1 GLG1 GLTP GMNN GMPPB GMPS GNA13 GNAS GNL2 GOLGA3 GOLIM4 GOLPH3L GOSR1 GOSR2 GPAA1 GPANK1 GPKOW GPRC5C GRK2 GRK3 GRK6 GRPEL1 GRWD1 GSK3B GSPT1 GSR GSTP1 GTF2A1 GTF2I GTF3C2 GTF3C5 GTPBP3 GUCD1 GUSB GXYLT1 GYPC H1-4 H2AX H2AZ2 H2BC5 H3-3B H3C2 HACL2 HAPSTR1 HARS2 HAT1 HAUS4 HAUS7 HBEGF HDGF HECTD1 HERPUD1 HES6 HEXIM1 HGH1 HIBADH HIF1A HINFP HINT2 HIPK1 HIRIP3 HIVEP3 HMCES HMGB1 HMGB2 HMGN1 HMGN2 HMOX1 HNRNPA3 HNRNPAB HNRNPD HNRNPDL HNRNPH3 HNRNPL HNRNPR HNRNPU HNRNPUL1 HOMER3 HOMEZ HRAS HSD3B7 HSPA13 HSPA14 HSPA4 HSPA5 HSPA9 HSPBP1 HTT HYOU1 IARS1 ICAM1 ICMT ID1 IDH3A IDH3B IDI1 IER5 IER5L IFFO1 IFI6 IFNAR1 IFRD1 IFT25 IFT81 IFT88 IGF1R IL10RA IMMT INAFM1 ING1 INO80 INTS9 IPO11 IPO5 IPO7 IREB2 IRF1 IRF8 ISG15 ITFG2 ITGAX ITPK1 ITPR2 ITPRIPL2 IVNS1ABP JADE2 JAG1 JAK1 JAK3 JARID2 JMJD1C JPT2 JUN JUND KANSL2 KANSL3 KAT6B KAT7 KBTBD2 KCNAB2 KCNQ1 KCTD20 KDM1A KDM2A KDM3A KDM3B KDM4B KGD4 KHDRBS1 KHSRP KIAA1191 KIF14 KIF22 KIF23 KIF2C KIFBP KIFC1 KLF13 KLHDC2 KLHL15 KLHL24 KLHL8 KMT2B KMT2D KMT5A KNL1 KNSTRN KPNA2 KPNB1 KPTN KRABD4 KRT8 KYAT3 LACTB LAGE3 LAIR1 LAMP2 LASP1 LAT LCOR LDLRAP1 LENG1 LENG8 LGALS12 LIAS LIG1 LIG3 LIMD1 LIN37 LIN54 LMAN1 LMBR1 LMNB1 LMNB2 LMO2 LPAR5 LPCAT3 LPCAT4 LRP8 LRRC25 LRRC59 LSM2 LSM4 LSM8 LTBP3 LTC4S LTO1 LUC7L2 LUZP1 LYST MACROD1 MAD2L1BP MAD2L2 MAEA MAFB MAN2C1 MANBAL MANF MAP2K2 MAP3K20 MAP3K3 MAP4K2 MAP7D1 MAPK1 MAPK11 MAPK12 MAPK14 MAPK8IP3 MAPK9 MAPKAPK2 MAPKBP1 MARF1 MARK2 MASTL MATK MAX MAZ MBD3 MBD6 MBNL1 MBTD1 MBTPS1 MCCC1 MCCC2 MCEMP1 MCM10 MCM3 MCM4 MCM5 MCOLN1 MCRIP2 MDC1 MDP1 ME2 MEA1 MECP2 MED12 MED13L MED14 MED16 MED19 MED20 MEF2D MELK MEMO1 METRNL METTL26 METTL2B MEX3C MICALL2 MICU1 MID1IP1 MIDEAS MIEN1 MIF MINDY1 MIS12 MIS18A MKNK2 MKS1 MLEC MLH1 MMAB MMS19 MNT MOB1A MORC3 MOSPD3 MPC1 MPHOSPH9 MPP1 MRC2 MRFAP1 MROH1 MRPL11 MRPL12 MRPL14 MRPL20 MRPL34 MRPL41 MRPL51 MRPL52 MRPL55 MRPS16 MRPS18A MRPS27 MRPS31 MRTFA MSH2 MSH5 MSH6 MSL2 MT2A MTA2 MTF1 MTF2 MTFP1 MTFR2 MTG1 MTHFD1 MTIF3 MTMR3 MTMR6 MUS81 MUTYH MX2 MXD1 MXD3 MXD4 MYBL2 MYDGF MYO15B MYO18A MYO1C MYO9A MYRF MZB1 N4BP1 NAA10 NAA15 NAA25 NAA35 NAA38 NAB2 NABP2 NADSYN1 NAE1 NAGK NANS NAP1L4 NASP NBEAL1 NBR1 NCAPD2 NCAPG2 NCAPH NCAPH2 NCBP3 NCKAP1L NCOA2 NCOA4 NCSTN NDC1 NDEL1 NDRG1 NDST2 NDUFA10 NDUFA2 NDUFAF1 NDUFAF3 NDUFAF8 NDUFB7 NDUFB9 NDUFS8 NDUFV1 NECTIN2 NELFA NELFB NEMP1 NENF NF2 NFATC1 NFATC2 NFATC2IP NFATC3 NFE2L1 NFIL3 NFKBIA NFKBIB NFKBID NFU1 NFYB NHP2 NIBAN2 NIF3L1 NINJ1 NIPAL3 NKG7 NLRC5 NLRP3 NME4 NOC4L NOL11 NOL12 NOP53 NOP56 NOP58 NPM1 NPM2 NPTN NPW NR2C1 NRDE2 NRM NSD1 NSD2 NSDHL NSFL1C NSUN5 NT5DC2 NT5M NTMT1 NTNG2 NUCB1 NUCKS1 NUCLEOLIN NUDT1 NUDT15 NUDT4 NUDT8 NUFIP2 NUP153 NUP188 NUP50 NUP62 NUP85 NUP93 NUSAP1 NXT1 OAT OCEL1 OCIAD1 ODC1 OGFOD3 OGG1 ORAI3 ORC1 ORMDL3 OS9 OSBP OSBPL11 OSBPL3 OSBPL5 OSM OVCA2 OXSR1 P2RY11 PA2G4 PAFAH1B1 PAGR1 PAIP2 PALLD PAQR4 PARP10 PARP11 PARVG PAXBP1 PBRM1 PBX2 PCBD2 PCBP3 PCCA PCF11 PCGF6 PCLAF PCNA PCNX1 PCNX4 PCTP PCYT2 PDCD6IP PDCD7 PDE4B PDIA4 PDIA6 PDPK1 PDRG1 PDS5B PDXK PELI1 PER1 PES1 PEX11B PEX14 PEX16 PFDN2 PFKFB3 PGAP2 PGP PGS1 PHAF1 PHC3 PHF1 PHF10 PHF12 PHF19 PHF21A PHPT1 PI4KA PICALM PIDD1 PIGP PIGU PIGV PIK3CB PIK3R1 PIK3R5 PIK3R6 PIKFYVE PIN1 PIP5K1C PITHD1 PIWIL4 PJA2 PKIG PKMYT1 PKN2 PLAC8 PLAU PLD1 PLEKHF2 PLEKHM2 PLEKHO1 PLEKHO2 PLK3 PLOD3 PLXNC1 PML PMVK PNMA1 PNN PNP PNPLA8 POC1A POGZ POLA2 POLD1 POLD2 POLE POLE3 POLG2 POLR2A POLR2F POLR2G POM121 POP5 POP7 POU2F1 PPA1 PPAN PPFIA1 PPIB PPIF PPM1A PPM1B PPOX PPP1R10 PPP1R12B PPP1R15A PPP1R2 PPP1R21 PPP1R8 PPP1R9B PPP2CA PPP2R5C PPP3R1 PPP4R3B PPP5C PPP6C PPP6R1 PRADC1 PRC1 PRELID3B PREX1 PRIMPOL PRKACA PRKAG2 PRKCI PRNP PRP4K PRPF3 PRPS1 PRPSAP2 PRR14L PRRC2B PRXL2B PSD4 PSMA4 PSMB3 PSMB7 PSMC3IP PSMD11 PSMG1 PSPH PTAFR PTBP1 PTGIR PTMA PTPMT1 PTPN1 PTPN4 PTPN9 PTRH1 PUM1 PUM2 PURB PUSL1 PXK PXN QSER1 QSOX1 R3HCC1 R3HDM2 RAB27A RAB2A RAB35 RAB4A RAB5A RAB8B RABEP1 RABEP2 RABL6 RACGAP1 RAD51D RAD9A RALGAPA2 RAN RANBP9 RANGAP1 RAP1GAP2 RAP2C RAPGEF1 RAPGEF6 RASGRP2 RASSF3 RASSF5 RBBP4 RBBP7 RBM14 RBM18 RBM25 RBM47 RBM4B RBMS2 RBMX RBPJ RBX1 RCC1 RCC1L RCCD1 RCE1 RCN2 RCOR1 REL RELA RELL1 RESF1 REST RETN RETSAT REXO1 RFC2 RFLNB RFXANK RHEB RHOQ RIC8A RIOK3 RLF RMI2 RNASEH2A RNASEH2C RNF10 RNF111 RNF113A RNF121 RNF138 RNF139 RNF14 RNF168 RNF169 RNF170 RNF19A RNF19B RNF216 RNF24 RNF26 RNF38 RNF44 RP2 RPA2 RPAP3 RPGR RPL12 RPL13 RPL13A RPL19 RPL21 RPL22 RPL22L1 RPL23 RPL29 RPL3 RPL31 RPL36 RPL37 RPL39 RPLP0 RPLP1 RPLP2 RPP21 RPRD1B RPS11 RPS14 RPS15 RPS19 RPS19BP1 RPS28 RPS3 RRAGC RRBP1 RREB1 RRM1 RRM2 RRM2B RRP12 RSAD1 RSL24D1 RTN3 RUBCN RUNX3 RUVBL2 RXRB SAC3D1 SAE1 SAFB2 SAMD1 SAP18 SAP30 SAR1A SAXO6 SAYSD1 SC5D SCAF11 SCAF4 SCAF8 SCAMP3 SCGB3A1 SCO2 SDE2 SDF2L1 SDR39U1 SDSL SEC14L1 SEC16A SEC31A SEC63 SELENOF SELENOH SELENOO SELENOT SENP5 SERINC5 SERPINB1 SERPINB6 SERPINF2 SESN3 SET SETD4 SETX SF1 SF3A3 SF3B1 SFR1 SGTA SH3GLB2 SHMT1 SHOC2 SIGMAR1 SIN3A SIRPA SIRT3 SIRT5 SIVA1 SKA1 SKA2 SKA3 SKI SKP2 SLA SLBP SLC16A1 SLC17A9 SLC19A1 SLC20A1 SLC20A2 SLC25A10 SLC25A37 SLC27A1 SLC27A5 SLC29A1 SLC2A4RG SLC33A2 SLC35B1 SLC35B2 SLC35E2B SLC35F5 SLC37A4 SLC38A2 SLC39A13 SLC3A2 SLC43A3 SLC44A2 SLC6A6 SLC75A1 SLC7A1 SLC7A5 SLC7A6 SLC7A6OS SLC9D1 SLF2 SLFN11 SLFN13 SLX4 SMARCA2 SMARCA4 SMC1A SMC3 SMCHD1 SMG1 SNAPC5 SND1 SNRNP25 SNRPB SNRPC SNRPE SNRPG SNX29 SNX5 SOD1 SOD2 SORD SP1 SP3 SPACA9 SPAG9 SPATA33 SPC24 SPCS2 SPECC1L SPG11 SPG7 SPIB SPN SPNS1 SPNS2 SPPL2A SPPL3 SPTBN1 SPTLC1 SPTSSA SRGN SRP68 SRP72 SRPRB SRRM1 SRRM2 SRRT SRSF1 SRSF10 SRSF2 SRSF3 SSNA1 ST6GALNAC6 STAG2 STARD3NL STAT1 STAT2 STIL STK10 STK24 STK25 STMN1 STRADA STRAP STRN3 STT3B STUB1 STX16 STX6 STXBP3 SUCNR1 SUCO SUGP2 SULF2 SUMO3 SUPT3H SUPT7L SUSD3 SUSD6 SUZ12 SWI5 SYF2 SYT11 SYTL3 SZRD1 TACC1 TACC3 TADA2A TAF15 TAMALIN TAPBP TARBP1 TARBP2 TARS2 TARS3 TASOR2 TBC1D1 TBC1D14 TBC1D17 TBC1D25 TBC1D2B TBK1 TBL1X TDG TDP2 TECR TEDC1 TEDC2 TEFM TELO2 TENT2 TENT4B TENT5C TERF2IP TFDP1 TGFBR1 THAP1 THAP5 THAP7 THOC1 THOC5 THOP1 TIA1 TIMM50 TIPE1 TK1 TKT TLE3 TLK2 TM2D3 TM7SF2 TMBIM4 TMBIM6 TMC8 TMED1 TMED4 TMEM106A TMEM115 TMEM120A TMEM127 TMEM129 TMEM131 TMEM134 TMEM141 TMEM14B TMEM160 TMEM161A TMEM167B TMEM170B TMEM179B TMEM18 TMEM208 TMEM219 TMEM250 TMEM39A TMEM39B TMEM53 TMEM87B TMEM97 TMPO TMX1 TNFRSF10B TNIP2 TNK2 TNRC18 TOMM20 TOMM34 TOMM6 TOP2A TOP3A TOR1A TOR2A TP53 TP53BP1 TP53BP2 TP53I11 TP53I13 TPD52L2 TPGS1 TPPP3 TRA2A TRA2B TRABD TRAF2 TRAFD1 TRAPPC10 TRAPPC2L TRDMT1 TRERF1 TRIM25 TRIM28 TRIOBP TRIP13 TRIR TRMT112 TRMU TROAP TRPM7 TSPYL2 TSR1 TSR3 TTC31 TTC33 TTC39C TTC7A TTC9C TTF2 TTLL1 TTLL10 TTLL12 TUBA1B TUBA1C TUBB TUBB4B TUBG1 TUT4 TXNDC11 TXNL4A TYK2 U2SURP UAP1 UBAC1 UBAP1 UBAP2 UBE2D3 UBE2G1 UBE2H UBE2J1 UBE2M UBE2R2 UBE2S UBE2T UBE3A UBE3C UBL3 UBL5 UBN1 UBR5 UBXN7 UCHL5 UCK1 UCKL1 UHRF2 UIMC1 ULK1 UNC45A UNC93B1 UNG UPF3A UQCR10 UROD USF1 USO1 USP1 USP12 USP22 USP3 USP32 USP34 USP36 USP39 USP5 USP8 USP9X UTP11 VAMP2 VAPB VAT1 VCF1 VCPIP1 VEGFA VEGFB VEZF1 VEZT VHL VKORC1 VKORC1L1 VMA22 VPS16 VPS35 VWA1 WARS1 WBP1 WBP1L WDR41 WDR5 WDR55 WEE1 WNK1 WRNIP1 WSB1 XBP1 XPA XPC XPO1 XPO6 XPOT YJU2 YJU2B YLPM1 YPEL2 YWHAG YWHAZ YY1AP1 ZBTB10 ZBTB11 ZBTB44 ZBTB7B ZC3H3 ZCCHC8 ZDHHC12 ZDHHC14 ZDHHC24 ZDHHC7 ZFAND2A ZFP36L2 ZFP91 ZFYVE16 ZMYM2 ZMYM5 ZMYND19 ZNF148 ZNF160 ZNF217 ZNF326 ZNF367 ZNF512 ZNF576 ZNF655 ZNF672 ZNF7 ZNF789 ZNFX1 ZSCAN2 ZSWIM6 ZWILCH ZXDC ZZEF1

Column: 41467_2024_45737_MOESM10_ESM.xlsx-Supplementary_Data_7-Supplementary_Data_7_List_of_pathway_crosstalk_genes_along_with_their_manually_curated_relatedness_to_stemness_and_APL_biology
Genes (51): ACTB ACTG1 ACTR2 ACTR3 ARHGDIA ARPC1B ARPC3 ARPC5 ARRB2 ATP2B1 CALM1 CASP3 CCND2 CCND3 CDC42 CDKN1A CREBBP CYBA CYBB DBI FCGR2A FLT3 GAPDH GNAI2 GRB2 HCK HCST HOMER3 IL17RA ITPR2 JAG1 LDHA MAP3K1 MAPK1 MSN MYL12A NCF4 ORAI1 PAK2 PFN1 PGK1 PRKACA PRKCB RAC1 RAP1B ROCK1 RPS6KA1 RXRA TIMP1 UBC WASF2

Column: 41467_2024_45737_MOESM16_ESM.xlsx-1g-Fig_1g
Genes (24): BCL6 CEBPA ELF2 ERG FOS HES1 HIF1A HOXA10 IRF1 IRF8 KLF10 MAX MBD1 PBX3 RB1 RNF6 RXRA SMAD4 SP3 SPI1 STAT1 TFEC TOP2B YY1

Column: 41467_2024_45737_MOESM16_ESM.xlsx-2f-Fig_2f
Genes (116): AHR ARID2 ARNT ATF4 ATF5 BATF BCL6 BHLHE40 CEBPA CEBPB CEBPD CEBPE CREB1 CTCF DDIT3 DNMT1 E2F1 ELF1 ELK3 ELK4 ERG ETV6 FLI1 FOS FOSB FOXM1 FOXO3 FOXP1 GATA2 GFI1 HBP1 HES6 HHEX HLX HSF1 IKZF1 IRF1 IRF2 IRF7 IRX3 JUN JUNB JUND KDM2A KDM5B KLF10 KLF13 KLF2 KLF9 KMT2A KMT2B LYL1 MAFB MAFF MAFG MAX MBD1 MBD2 MECP2 MEF2A MEF2C MEF2D NCOA1 NCOA2 NFATC1 NFATC2 NFE2 NFE2L2 NFKB1 NME2 NR1H2 NR2C1 NR3C1 NR4A1 OLIG1 PIN1 PRDM2 REST RFX3 RREB1 RUNX1 RUNX2 RXRA SATB1 SMAD4 SMAD5 SOX4 SP100 SP110 SP3 SPI1 STAT1 STAT3 STAT4 STAT5B STAT6 TCF12 TCF3 TCF7 TCF7L2 TFDP1 TFE3 TGIF2 WT1 XBP1 YBX1 YY1 ZBTB1 ZBTB16 ZBTB7A ZBTB7B ZEB1 ZEB2 ZNF451 ZNF467 ZNF675

Column: 41467_2024_45737_MOESM16_ESM.xlsx-3d-Fig_3d
Genes (66): AR ARID3B ARID5B ATF4 BATF BATF3 BCL6 BHLHE40 CIC CREB3 CREB3L3 ELF4 ERG FOXJ3 FOXN3 GTF2B HES5 HIF1A HOXA6 HSF5 IKZF4 IRX3 JDP2 JUN KAT7 KLF12 KLF7 MAFB MAX MAZ MBD2 MBD3 MEF2A MEF2D MSX1 MYT1 NANOG NCOA1 NCOA2 NCOA3 NFATC1 NFATC4 NFE2 NFE2L2 NFIX OLIG2 PITX1 PRDM2 RFX5 RUNX1 RUNX2 SMAD3 SMAD4 SOX8 SP1 SP100 SPI1 STAT1 TBP TFAP2A TFE3 TFEC TGIF1 TP73 ZBTB7C ZC3H8

Column: 41467_2024_45737_MOESM16_ESM.xlsx-s16-Fig_s16
Genes (20): BEX3 CKB CLEC4D CREB5 E2F1 HOPX IL1RAP MAP2K1 NPTX2 OLFML2A P2RY14 PLD1 PPP1R14A PPP2R2B RALA RNF125 SKAP2 SPATC1L TNFSF4 TRIM47

Column: 41467_2024_45737_MOESM16_ESM.xlsx-6gh-Fig_6gh
Genes (56): ANPEP ARID3A BCL11A BHLHE40 C5AR1 CD200 CD24 CD300LF CD34 CD38 CD44 CD84 CD9 CD96 CD99 CEACAM1 CEACAM6 CEBPA CEBPB CEBPE CLEC10A DLL1 EGR1 ELF4 ERG FCER2 FCGR2A FLT3 FOS HHEX ICAM1 IFITM1 IL3RA IRF1 IRX3 ITGAM ITGAX JAG1 KLF10 KLF9 LAIR1 LRP1 MAFB MYC NFATC2 RARG RUNX1 RUNX2 SOX4 SPI1 TFEC TNFRSF18 TNFRSF4 TNFSF14 WT1 ZBTB7A

Column: 41467_2024_45737_MOESM16_ESM.xlsx-6ij-Fig6_ij
Genes (28): C5AR1 CD200 CD9 CEACAM1 CEBPA CEBPE CXCR5 EGR1 ERG FOS FUT4 HHEX IFITM1 IL10RB IL1R1 IL3RA IRX3 IRX5 ITGAE KLF5 KLF9 MAP2K1 NFATC2 TNFRSF18 TNFSF10 TNFSF14 TRIB1 ZNF454
